Paper: PMC12348446
Source: Rummagene, which extracts columns of genes from supplementary tables. Genes are given as human symbols even where the study used another organism, and not in the table's order.

Column: nutrients-17-02470.nxml-Table_1-Symbol
Genes (11): CHD8 CNTNAP2 FMR1 IRF6 MECP2 NLGN3 PTEN SHANK3 TBR1 TSC1 UBE3A
